Source: Rummagene, which extracts columns of genes from supplementary tables. Genes are given as human symbols even where the study used another organism, and not in the table's order.

Genes (13): ENY2, TAF6L, SUPT20H, TAF12, SUPT7L, SUPT3H, TAF9, ATXN7, USP22, TAF10, TADA3, SGF29, TADA1
Column: EMS85072.nxml--S_c
Caption: conserved in human cells and contains counterparts of all yeast SAGA subunits except Spt818 (**Extended Data Table 3**)  SAGA Conservation between yeast and human* The HHpred similarity scores are calculated between homologous regions onlyAda2TADA3GCN5/PCAFSGF29Sgf11ATXN7ENY2USP22Taf5TAF6LTAF9TAF10TAF12TADA1SUPT3HSUPT7L--SUPT20HTral

Paper: PMC6994259
